Paper: PMC4860700
Gene lists read by software from the paper's tables and supplementary files (Rummagene). Names were converted to human gene symbols, whatever the organism studied; row order is not kept.

Column: supp_evw071_tableSup_rev.xlsx-TableS1-Unnamed_1
Caption: Supplementary Data
Genes (165): AAR2, ACSF3, ADGRV1, AGBL5, AKAP10, ALG2, AP4E1, AP5Z1, API5, ARMC3, ATE1, ATRX, BBOX1, BLTP2, BMS1, C17orf75, CABIN1, CACTIN, CASP2, CDC16, CDIN1, CEP76, CGRRF1, CLCN7, CMIP, CTNNAL1, CTU2, CWF19L2, CYB5R4, DALRD3, DEPDC5, DISP1, DOP1A, DRC1, DTL, EARS2, EEA1, EEF2K, EFL1, EIF2AK3, EIF4ENIF1, ELP1, EMSY, ENGASE, EOGT, EXOC1, FAM193A, FBXO21, FBXO42, FRMD6, GBF1, GNPTAB, GOLGA3, GOLGB1, GOPC, GTF3C1, HECA, HERC1, HHIP, HIRA, HLCS, HPS1, HPS3, HPS5, HSPG2, IDS, IFT140, IFT56, IFT81, IFT88, IGF2R, IGHMBP2, IQCB1, KATNB1, KIAA0232, KIAA0930, LRRC57, MAP3K4, MBD5, MCM3AP, MFHAS1, MLH1, MMS22L, MTIF2, MYCBP2, NDUFS2, NFRKB, NPAT, NSUN2, OGFOD1, ORC4, OXSM, PAM, PDSS1, PEX12, PGAP1, PGBD5, PGS1, PIGB, PITRM1, POLR3A, POT1, PRCC, PUS7L, RAB3GAP2, RB1, RB1CC1, RBSN, RELCH, REV1, RHBDD1, RIC1, RINT1, RPAP1, RPUSD2, RRN3, SARDH, SCAP, SCAPER, SCLT1, SERAC1, SETD4, SGSM3, SHOC2, SHQ1, SLC25A21, SMC5, SMG5, SMG7, SNAPC3, SRBD1, TAF1B, TMEM245, TMEM62, TOPBP1, TP53BP1, TRIM37, TRMT1L, TRMT5, TTC8, TTI1, TTL, UBOX5, UBR3, UNC93B1, USP47, UVSSA, VAC14, VEZT, WDR19, WDR31, WDR35, WDR76, WRAP73, XRCC3, ZBTB11, ZCCHC4, ZFAND4, ZFC3H1, ZFYVE27, ZFYVE28, ZNF451, ZNF462, ZSWIM8, ZZEF1

Column: supp_evw071_tableSup_rev.xlsx-TableS1-Unnamed_3
Caption: Supplementary Data
Genes (163): ABITRAM, ACP1, ADAT2, ANAPC16, ANKRD49, ARL2BP, ARPC3, ATP5PD, ATP5PO, BAG1, C11orf58, C1D, C6orf120, CAAP1, CAMLG, CCDC43, CDV3, CENPM, CEP19, CFAP36, COMMD1, COMMD4, COMMD8, COPS8, COQ7, COTL1, CREBL2, CZIB, DAPP1, DBNDD1, DCTN5, DPY30, DTD2, EEF1AKMT1, EIF4E3, FAAP100, FAM204A, GEMIN8, GET1, GMNN, GORAB, GSKIP, GTF3C6, HDDC2, HEG1, HSPE1, IMP3, INIP, IRAK1BP1, ISCA2, ITGB1BP1, LAMTOR2, LAMTOR3, LLPH, LRRC20, LSM1, LSM10, LSM4, LSM7, LYRM1, LZIC, MCFD2, MED21, MESD, MIF, MIS12, MND1, MORN5, MPHOSPH6, MRPL17, MRPL21, MRPL22, MRPL23, MRPL27, MRPL32, MRPL48, MRPS10, MRPS14, MRPS16, NAA30, NDUFA12, NDUFA8, NDUFAF4, NDUFB9, NDUFS4, NDUFS5, NENF, NHP2, NIP7, NME5, NPC2, NTPCR, NUDCD2, OSTC, PARK7, PCNP, PDCD5, PDE6D, PDRG1, PDZD11, PEBP1, PEMT, PEX11G, PFDN4, PIGP, PLEKHJ1, POLR1F, POLR2D, POLR2F, POLR2H, POMP, PSMB2, PTRHD1, RBM18, RBM48, REXO2, RP9, RPL11, RPL12, RPL18A, RPL21, RPL31, RPL35, RPL35A, RPL36, RPP38, RPS15, RPS16, RPS20, RPS24, RPS7, RRP15, RSL24D1, RWDD4, SAP18, SARAF, SCG3, SKP1, SLC31A1, SPCS3, SPRING1, SRA1, SRP19, SSR2, SSU72, TAX1BP3, TCEANC2, TEPSIN, THOC7, TIMM21, TIMM22, TM2D2, TMA16, TMCO1, TMEM35A, TPT1, TSLIG1, TXNL4B, TYW3, WASHC3, XRCC4, ZMAT2, ZMAT3
